Paper: PMC12077611
Gene lists read by software from the paper's tables and supplementary files (Rummagene). Names were converted to human gene symbols, whatever the organism studied; row order is not kept.

Column: nihms-2076578.nxml--Gene
Genes (10): CASP1, CCL5, IL1B, NLRP3, P4HB, PDIA2, PDIA3, PDIA4, PDIA5, PDIA6
